Paper: PMC4579583
Gene lists read by software from the paper's tables and supplementary files (Rummagene). Names were converted to human gene symbols, whatever the organism studied; row order is not kept.

Column: 13567_2015_Article_230.nxml--Unnamed_0
Caption: of primers and probes and the efficiencies of each system are listed in Table **1**  Sequences of primers and probes used in real-time qPCRACAT1ACAT2HMGCS1HMGCRSQLECH25HSOAT1LDLROLR1GAPDH
Genes (10): SQLE HMGCR ACAT2 LDLR HMGCS1 OLR1 GAPDH SOAT1 CH25H ACAT1
